Paper: PMC10303079
Source: Rummagene, which extracts columns of genes from supplementary tables. Genes are given as human symbols even where the study used another organism, and not in the table's order.

Column: pharmaceuticals-16-00842.pdf-7-Ferulic_acid
Genes (9): CA1, CA12, CA14, CA2, CA3, CA5A, CA6, CA7, CA9

Column: pharmaceuticals-16-00842.pdf-8-Target_Abbreviation
Genes (20): ABCC1, ACHE, ADRA2A, ADRA2C, AKR1B1, AVPR2, CA12, CA4, CA7, CBR1, CYP19A1, CYP1B1, GLO1, HSD17B1, IGF1R, MAOA, NMUR2, NOX4, SHBG, XDH
